Paper: PMC5946280
Gene lists read by software from the paper's tables and supplementary files (Rummagene). Names were converted to human gene symbols, whatever the organism studied; row order is not kept.

Column: nutrients-10-00495.nxml--Abbreviation
Caption: TIMP3 were upregulated >1.5-fold, although the expression of other ECM genes was not altered (**Table 2**)  Expression of extracellular matrix (ECM) genes in BCE-treated TIG113 cellsCOL1A1COL1A2COL3A1ELNHAS2HAS3HYAL2HYAL3HYAL4MMP1MMP2MMP3MMP9MMP12TIMP1TIMP2TIMP3TIMP4
Genes (18): MMP12 MMP1 TIMP1 TIMP2 TIMP3 ELN HYAL4 MMP2 COL1A1 TIMP4 HAS2 HYAL2 COL3A1 MMP3 COL1A2 HYAL3 HAS3 MMP9
